Paper: PMC11489176
Gene lists read by software from the paper's tables and supplementary files (Rummagene). Names were converted to human gene symbols, whatever the organism studied; row order is not kept.

Column: ijbsv20p5070s1.pdf-3-DHX35
Genes (26): SPTY2D1, MID1, AURKB, UHRF1, FARSA, UBAP2, RPL7, TMPO, TCF7L2, ZC3HAV1, FLII, TUBA3E, GSK3B, CUL2, KAT7, CAND1, CUL1, SMURF2, ERBB2, TXNRD1, RDX, KCMF1, TUBA3C, SPECC1L, TPM2, RNF20
